Paper: PMC11327582
Source: Rummagene, which extracts columns of genes from supplementary tables. Genes are given as human symbols even where the study used another organism, and not in the table's order.

Column: main.nxml-Table_2-Interest_Gene
Genes (8): AREG HBEGF KRT10 KRT14 FLG IVL RPLP0 HAS3
